Paper: PMC11530671 (part 3 of 3)
Gene lists read by software from the paper's tables and supplementary files (Rummagene). Names were converted to human gene symbols, whatever the organism studied; row order is not kept.

Column: 41467_2024_53666_MOESM4_ESM.xlsx-Figure_2g-Unnamed_189
Genes (15): AP2S1, BIN1, C1QBP, CFLAR, EIF3L, EMB, GTF3A, JPT1, LITAF, NDUFA11, R3HDM4, SEC61B, SMCHD1, SP140, TLR10

Column: 41467_2024_53666_MOESM4_ESM.xlsx-Figure_2g-Unnamed_190
Genes (16): ANKRD12, ANKRD13A, ARHGAP25, B4GALT1, CMTM6, EMB, PSMB8, RGS19, RILPL2, RPS2, SMCHD1, SRRM2, SUMO2, TLE3, TLE5, TMEM154

Column: 41467_2024_53666_MOESM4_ESM.xlsx-Figure_2g-Unnamed_191
Genes (15): ADD3, C1QBP, CALM2, CD24, CDC42SE1, EMB, ISCU, ITM2C, P2RX5, PABPC1, PPIA, RPS21, SYK, TMEM154, UBE2N

Column: 41467_2024_53666_MOESM4_ESM.xlsx-Figure_2g-Unnamed_192
Genes (14): ARID3A, ATP5MC3, C1QBP, CFLAR, CHMP4B, CMTM6, GABARAPL2, PABPC1, POLR2L, PPA1, TLE3, TPI1, UBE2N, YWHAH

Column: 41467_2024_53666_MOESM4_ESM.xlsx-Figure_2g-Unnamed_193
Genes (16): ALOX5, ANKRD13A, ATF4, B4GALT1, CD24, COPE, CYRIB, GUK1, JPT1, PABPC1, PIP4K2A, RAC2, RPS16, RWDD1, SP140, TBC1D10C

Column: 41467_2024_53666_MOESM4_ESM.xlsx-Figure_2g-Unnamed_194
Genes (12): ATP5F1B, B4GALT1, COX6B1, GUK1, JAK1, MAP4K1, PTPN6, RWDD1, SEC61B, TMEM154, TPI1, YWHAH

Column: 41467_2024_53666_MOESM4_ESM.xlsx-Figure_2g-Unnamed_195
Genes (15): ANKRD12, C1QBP, CALM2, CD48, COX8A, DEK, EIF3L, EIF5A, KLF6, MICOS13, PPA1, PPIA, RALGPS2, TLE5, YWHAH

Column: 41467_2024_53666_MOESM4_ESM.xlsx-Figure_2g-Unnamed_196
Genes (15): CFLAR, CMTM6, EIF3F, EIF5A, HLA-F, HSH2D, LRRFIP1, NDUFB5, POLR2L, PPIA, RALGPS2, RPS2, SP140, TMEM154, UBE2N

Column: 41467_2024_53666_MOESM4_ESM.xlsx-Figure_2g-Unnamed_197
Genes (14): AMFR, CALM2, COX5A, COX7B, DEK, EIF3L, GNG7, GTF3A, PGLS, RPL36, RPL36A, RPS16, TLE3, UBE2I

Column: 41467_2024_53666_MOESM4_ESM.xlsx-Figure_2g-Unnamed_198
Genes (14): ANKRD12, ATF4, BCAS4, BCL2A1, CHMP4B, COX6B1, CYSLTR1, FNBP1, PABPC1, RAC2, RPL11, SCIMP, TLE3, ZNF706

Column: 41467_2024_53666_MOESM4_ESM.xlsx-Figure_2g-Unnamed_199
Genes (15): ALOX5, CAPZB, COX5A, GUK1, JPT1, LYPLA1, MZT2A, NDUFA11, PCSK7, POU2AF1, PPA1, RAN, RPS16, S100A11, SP140

Column: 41467_2024_53666_MOESM4_ESM.xlsx-Figure_2g-Unnamed_200
Genes (15): ATP5F1E, ATP5IF1, ATP5MG, CALM2, CAPZB, CFLAR, COX8A, EIF3A, NT5C, PLEK, POU2AF1, RILPL2, SCIMP, SMCHD1, ZFP36

Column: 41467_2024_53666_MOESM4_ESM.xlsx-Figure_2g-Unnamed_201
Genes (14): ADD3, ARHGAP25, ATP5F1D, C1QBP, CFLAR, CMTM6, HMGN3, JPT1, OSBPL10, PLEK, PSMB8, SNRPF, TLE3, UBE2N

Column: 41467_2024_53666_MOESM4_ESM.xlsx-Figure_2g-Unnamed_202
Genes (15): ARL6IP5, ATP5F1E, CD24, CD48, CHMP4B, CYRIB, GNG7, NDUFA13, OSBPL10, POU2AF1, PRELID1, PTPN6, RHBDF2, RPLP2, SYTL1

Column: 41467_2024_53666_MOESM4_ESM.xlsx-Figure_2g-Unnamed_203
Genes (15): CALM2, CD48, CMTM6, CRACR2B, CXXC5, EIF3F, LITAF, MZT2A, PABPC1, R3HDM4, RALGPS2, RPL36A, RWDD1, TMEM154, ZFP36

Column: 41467_2024_53666_MOESM4_ESM.xlsx-Figure_2g-Unnamed_204
Genes (15): ATP5MC3, B4GALT1, C1orf56, CHMP4B, CSDE1, FAM107B, HMGN3, JAK1, MIS18BP1, NDUFB1, RILPL2, SCIMP, TLE3, UPF3A, ZNF706

Column: 41467_2024_53666_MOESM4_ESM.xlsx-Figure_2g-Unnamed_205
Genes (14): CAPZB, CD24, DEK, EIF3A, EIF3L, GUK1, LRRFIP1, NDUFB1, OSTF1, POU2AF1, RALGPS2, RASGRP2, SOD1, SYTL1

Column: 41467_2024_53666_MOESM4_ESM.xlsx-Figure_2g-Unnamed_206
Genes (16): ALKBH7, ATP5MK, ATP5PB, CSGALNACT1, FAM107B, GABARAPL2, GUK1, HMGN3, HSP90B1, KLF6, MIS18BP1, OSTF1, POLR2L, PPP1CA, TMEM154, UBE2N

Column: 41467_2024_53666_MOESM4_ESM.xlsx-Figure_2g-Unnamed_207
Genes (16): B4GALT1, CFLAR, CSDE1, CYSLTR1, EIF3F, GUK1, NDUFB1, OSBPL10, PPIA, RPL11, SP140, SRRM2, TBC1D10C, TMEM154, UPF3A, ZBTB32

Column: 41467_2024_53666_MOESM4_ESM.xlsx-Figure_2g-Unnamed_208
Genes (16): ANKRD13A, ARL5A, CD48, COX8A, MOB1A, MYO1G, NDUFA11, NDUFS5, PFN1, R3HDM4, RAN, RILPL2, SEMA4B, SMCHD1, SYTL1, ZNF706

Column: 41467_2024_53666_MOESM4_ESM.xlsx-Figure_2g-Unnamed_209
Genes (15): ATF4, ATP5F1E, ATP5MC3, CALM2, CYSLTR1, DEK, ENO1, MOB1A, PGLS, PLEK, POLR2L, POU2AF1, PPP1CA, PTPN6, UBE2I

Column: 41467_2024_53666_MOESM4_ESM.xlsx-Figure_2g-Unnamed_210
Genes (16): ARL5A, ATP5MK, CUTA, EIF3A, GLRX, ITGB7, NT5C, PGLS, PSMB8, R3HDM4, RBM3, RWDD1, TLE5, TMEM154, TOR3A, TPI1

Column: 41467_2024_53666_MOESM4_ESM.xlsx-Figure_2g-Unnamed_211
Genes (14): ARHGAP30, CAPZB, CD48, CHMP4B, CMTM6, COPE, EMB, MYO1F, NDUFA2, PLEK, PPP1CA, SP140, TPI1, UQCRC2

Column: 41467_2024_53666_MOESM4_ESM.xlsx-Figure_2g-Unnamed_212
Genes (14): ANP32B, CD24, CD48, COPE, EMB, JPT1, KLF6, MICOS13, OSBPL10, PIP4K2A, PPA1, PPIA, RGS19, RSL24D1

Column: 41467_2024_53666_MOESM4_ESM.xlsx-Figure_2g-Unnamed_213
Genes (16): ARID3A, ARL6IP5, ATP5MC3, CRACR2B, EIF3A, ITGB7, MICOS13, PCSK7, PIP4K2A, PLEK, SCIMP, SET, TLE3, TOR3A, YWHAH, ZFP36

Column: 41467_2024_53666_MOESM4_ESM.xlsx-Figure_2g-Unnamed_214
Genes (16): CDC42SE1, COX5A, EIF3J, EIF3L, FCRL2, GABARAPL2, HNRNPH1, JAK1, KLF6, LRRFIP1, PPA1, PPIA, RPS2, TLE3, ZFP36, ZNF706

Column: 41467_2024_53666_MOESM4_ESM.xlsx-Figure_2g-Unnamed_215
Genes (15): ARID3A, ATP5MK, BCL2A1, CCT8, COX6C, CYSLTR1, DEK, EMB, HSH2D, NDUFB10, RGS19, RSL1D1, TOR3A, TPI1, ZBTB32

Column: 41467_2024_53666_MOESM4_ESM.xlsx-Figure_2g-Unnamed_216
Genes (13): ALOX5, ANKRD13A, B4GALT1, CAPZB, CD1C, CMTM6, CYSLTR1, POLR2L, PTPN6, RPL36A, RPS2, RWDD1, YWHAH

Column: 41467_2024_53666_MOESM4_ESM.xlsx-Figure_2g-Unnamed_217
Genes (14): ANP32B, ARL6IP5, BCAS4, COX6B1, CYSLTR1, FKBP8, JPT1, NAP1L1, P2RX5, PGLS, PPIA, PPP1CA, RAN, SINHCAF

Column: 41467_2024_53666_MOESM4_ESM.xlsx-Figure_2g-Unnamed_218
Genes (14): ARID3A, ATP5MC2, ATP5MC3, ITM2C, POU2AF1, R3HDM4, RAC2, RBM3, RHBDF2, RPL11, SMCHD1, SYTL1, UPF3A, ZBTB32

Column: 41467_2024_53666_MOESM4_ESM.xlsx-Figure_2g-Unnamed_219
Genes (13): ADD3, ARHGAP25, ATP5PB, COPS9, EIF3L, GTF3A, HMGN3, HSPE1, MYO1G, OSBPL10, POLR2L, RAN, ZBTB32

Column: 41467_2024_53666_MOESM4_ESM.xlsx-Figure_2g-Unnamed_220
Genes (14): ATP5MC3, ATP5MK, CD1C, CHMP4B, CNPY3, HSH2D, LITAF, LRRFIP1, LTB, MICOS13, NDUFAF8, PLEK, R3HDM4, ZNF706

Column: 41467_2024_53666_MOESM4_ESM.xlsx-Figure_2g-Unnamed_221
Genes (13): ALOX5, ATP5MC2, BCAS4, CALM2, CD1C, CHMP4B, EIF3L, LRRFIP1, MICOS13, OSBPL10, R3HDM4, RAN, TLR10

Column: 41467_2024_53666_MOESM4_ESM.xlsx-Figure_2g-Unnamed_222
Genes (14): ATP5MC3, CAPZB, EIF3A, GADD45GIP1, OSBPL10, PABPC1, PSMB8, PTGES3, PTPN18, RALGPS2, RGS19, RPL11, SMCHD1, ZBTB32

Column: 41467_2024_53666_MOESM4_ESM.xlsx-Figure_2g-Unnamed_223
Genes (13): ALOX5, ARHGAP30, ATP5F1E, C1orf56, CDKN2D, CHMP4B, COX6B1, ICAM3, JAK1, PLEK, POU2AF1, RHBDF2, SMCHD1

Column: 41467_2024_53666_MOESM4_ESM.xlsx-Figure_2g-Unnamed_224
Genes (14): ANKRD13A, AP2S1, ATP5MC2, CDC42SE1, CFLAR, CSGALNACT1, DDT, EIF3A, FCRL2, MTDH, POU2AF1, PTGES3, RAC2, TMEM154

Column: 41467_2024_53666_MOESM4_ESM.xlsx-Figure_2g-Unnamed_225
Genes (14): ADD3, ARHGAP25, ARL6IP5, CDC42SE1, CRACR2B, EIF3F, EMB, GADD45GIP1, MIS18BP1, NDUFA13, PIP4K2A, SNRPF, SP140, TOR3A

Column: 41467_2024_53666_MOESM4_ESM.xlsx-Figure_2g-Unnamed_226
Genes (14): ARL5A, ATF4, ATP5MC2, CAPZB, CD1C, CD48, GABARAPL2, GADD45GIP1, HNRNPH1, JPT1, PLEK, POLR2L, RAC2, TPI1

Column: 41467_2024_53666_MOESM4_ESM.xlsx-Figure_2g-Unnamed_227
Genes (14): ATF4, BCAS4, C1orf56, FNBP1, GTF3A, HSH2D, KLF6, LRRFIP1, MYO1G, P2RX5, PNKD, PPA1, PTPN6, SEMA4B

Column: 41467_2024_53666_MOESM4_ESM.xlsx-Figure_2g-Unnamed_228
Genes (12): CNPY3, EIF3J, EMB, GUK1, ITM2C, MIS18BP1, POLE4, PSMB8, RAN, TOR3A, TPI1, ZFP36

Column: 41467_2024_53666_MOESM4_ESM.xlsx-Figure_2g-Unnamed_229
Genes (13): ARHGAP30, ATP5PB, CALM2, CAPZB, CMTM6, CYSLTR1, GLRX, JAK1, NCF4, NT5C, PIP4K2A, RGS19, TLR10

Column: 41467_2024_53666_MOESM4_ESM.xlsx-Figure_2g-Unnamed_230
Genes (13): AP2S1, B4GALT1, CCT8, EIF3J, EIF3L, HMGN3, MYO1G, PPIA, RHBDF2, RSL24D1, TUBA4A, YWHAH, ZBTB32

Column: 41467_2024_53666_MOESM4_ESM.xlsx-Figure_2g-Unnamed_231
Genes (14): BCL2A1, C1orf56, CD1C, CD48, COX8A, CYRIB, GLRX, MICOS13, MYO1G, PPIA, PTPN18, RHOA, SMCHD1, UBE2N

Column: 41467_2024_53666_MOESM4_ESM.xlsx-Figure_2g-Unnamed_232
Genes (14): BTN3A2, CD24, COX5A, COX8A, CYRIB, CYSLTR1, EMB, HMGN3, HPCAL1, ITM2C, MIS18BP1, S100A11, SYK, ZBTB32

Column: 41467_2024_53666_MOESM4_ESM.xlsx-Figure_2g-Unnamed_233
Genes (12): ARHGAP30, ATP5MK, CD1C, EIF3A, HMGN3, LRRFIP1, MYO1G, NDUFA13, PABPC1, PRELID1, THOC2, TPI1

Column: 41467_2024_53666_MOESM4_ESM.xlsx-Figure_2g-Unnamed_234
Genes (14): ALOX5, ARL6IP5, ATP5MK, CD44, CSDE1, CYSLTR1, EMB, HPCAL1, NCF4, PGLS, POLE4, PTGES3, R3HDM4, SP110

Column: 41467_2024_53666_MOESM4_ESM.xlsx-Figure_2g-Unnamed_235
Genes (13): ATP5IF1, CDC42SE2, COPE, CRIP2, EIF3A, LRRFIP1, P2RX5, PIP4K2A, RPL36A, RPS16, SEMA4B, TRIR, ZBTB32

Column: 41467_2024_53666_MOESM4_ESM.xlsx-Figure_2g-Unnamed_236
Genes (13): AP2S1, ARL6IP5, BTN3A2, CDC42, DDT, EIF3J, EIF3L, MYO1G, OSBPL10, R3HDM4, RPS16, SYTL1, UBE2N

Column: 41467_2024_53666_MOESM4_ESM.xlsx-Figure_2g-Unnamed_237
Genes (13): ARHGAP30, COPE, COX14, COX5A, COX8A, GABARAPL2, ITM2C, NT5C, PIP4K2A, PRELID1, RAC2, TLE3, UBE2N

Column: 41467_2024_53666_MOESM4_ESM.xlsx-Figure_2g-Unnamed_238
Genes (13): ARL6IP5, ATP5MG, BTN3A2, EIF3A, GTF3A, ISCU, MICOS13, MOB1A, POU2AF1, RAN, TMEM154, TUBA4A, UBE2N

Column: 41467_2024_53666_MOESM4_ESM.xlsx-Figure_2g-Unnamed_239
Genes (9): C1orf56, CDC42SE1, CRACR2B, CXXC5, CYRIB, OSBPL10, RAP1A, SRRM2, TLE3

Column: 41467_2024_53666_MOESM4_ESM.xlsx-Figure_2g-Unnamed_240
Genes (12): ATF4, CD1C, EIF3A, HPCAL1, ITM2C, LYPLA1, MCM5, MICOS13, MIS18BP1, NT5C, RAC2, ZBTB32

Column: 41467_2024_53666_MOESM4_ESM.xlsx-Figure_2g-Unnamed_241
Genes (12): B4GALT1, CNPY3, COX8A, EIF3J, EIF3L, GTF3A, HMGN3, HPCAL1, JPT1, PTPN6, RSL1D1, SEMA4B

Column: 41467_2024_53666_MOESM4_ESM.xlsx-Figure_2g-Unnamed_242
Genes (11): ALOX5, ATP5PB, BIN1, COPE, GLRX, NCF4, PGLS, PTPN6, TPI1, UBE2N, YWHAH

Column: 41467_2024_53666_MOESM4_ESM.xlsx-Figure_2g-Unnamed_243
Genes (12): ARL5A, ATP5MK, CCT8, CRIP2, CXXC5, EIF3A, EIF3J, GNG7, GUK1, OSBPL10, R3HDM4, WASF2

Column: 41467_2024_53666_MOESM4_ESM.xlsx-Figure_2g-Unnamed_244
Genes (12): ARL6IP5, ATP5F1E, BTN3A2, CDC42SE1, COX5A, CRACR2B, GLRX, ITM2C, PIP4K2A, PTGES3, RBM3, RPS16

Column: 41467_2024_53666_MOESM4_ESM.xlsx-Figure_2g-Unnamed_245
Genes (12): CD48, CNPY3, CORO1B, GLRX, JPT1, MCM5, OSBPL10, RHBDF2, RPS2, RSL1D1, SMCHD1, TBCA

Column: 41467_2024_53666_MOESM4_ESM.xlsx-Figure_2g-Unnamed_246
Genes (12): ATP5IF1, CNPY3, COPE, DUT, EIF2S2, ENO1, LRRFIP1, PLEK, PTGES3, RPS16, UPF3A, WASF2

Column: 41467_2024_53666_MOESM4_ESM.xlsx-Figure_2g-Unnamed_247
Genes (12): ATP5MC3, CAPZB, CD1C, CDC42, CRACR2B, EMB, FCRL2, FNBP1, RAN, RASGRP2, TBC1D9, TPI1

Column: 41467_2024_53666_MOESM4_ESM.xlsx-Figure_2g-Unnamed_248
Genes (10): CYSLTR1, HSP90B1, KLF6, NDUFA2, NT5C, OSTF1, POU2AF1, PPA1, SSR2, YWHAH

Column: 41467_2024_53666_MOESM4_ESM.xlsx-Figure_2g-Unnamed_249
Genes (10): BCL2A1, GABARAPL2, JPT1, NCF4, PGLS, POLE4, PTGES3, R3HDM4, SYK, ZBTB32

Column: 41467_2024_53666_MOESM4_ESM.xlsx-Figure_2g-Unnamed_250
Genes (11): ATP5IF1, CALM2, CD1C, COPS9, COX6B1, CRACR2B, GUK1, ICAM3, POU2AF1, UQCRC2, ZFP36

Column: 41467_2024_53666_MOESM4_ESM.xlsx-Figure_2g-Unnamed_251
Genes (10): ATP5IF1, CDC42, CRACR2B, HSH2D, KLF6, OSTF1, PSMB1, SEMA4B, TOR3A, TRIR

Column: 41467_2024_53666_MOESM4_ESM.xlsx-Figure_2g-Unnamed_252
Genes (12): AP2S1, ARL5A, ARL6IP5, C1orf56, COX6B1, CXXC5, EIF2S3, PGLS, SAT1, SP110, SYK, UQCRC2

Column: 41467_2024_53666_MOESM4_ESM.xlsx-Figure_2g-Unnamed_253
Genes (10): CD1C, COX7B, CRIP2, DEK, MIS18BP1, MZT2A, NCF4, PPIA, SEMA4B, TPI1

Column: 41467_2024_53666_MOESM4_ESM.xlsx-Figure_2g-Unnamed_254
Genes (12): AMFR, BCL2A1, GLRX, LYPLA1, NCOA7, OSBPL10, PPA1, PTPN18, RAC2, RBM3, TLR10, TOR3A

Column: 41467_2024_53666_MOESM4_ESM.xlsx-Figure_2g-Unnamed_255
Genes (12): CDC42SE1, CDKN2D, FCRL2, ID3, ITM2C, JPT1, PPDPF, RASGRP2, RSL1D1, SET, SRSF9, SYK

Column: 41467_2024_53666_MOESM4_ESM.xlsx-Figure_2g-Unnamed_256
Genes (12): ALKBH7, AP2S1, ATP5F1E, CHMP4B, GLRX, HSH2D, MCM5, MCUB, P2RX5, PPIA, PSAP, RAN

Column: 41467_2024_53666_MOESM4_ESM.xlsx-Figure_2g-Unnamed_257
Genes (11): COX7A2L, EIF3L, FCRL2, KLF6, MCM5, PGLS, PPIA, RGS19, RHOF, RILPL2, UPF3A

Column: 41467_2024_53666_MOESM4_ESM.xlsx-Figure_2g-Unnamed_258
Genes (11): BCAS4, CD1C, CYRIB, EIF2S3, ID3, ITM2C, POLR2L, PTGES3, RAN, RASGRP2, RHOF

Column: 41467_2024_53666_MOESM4_ESM.xlsx-Figure_2g-Unnamed_259
Genes (9): CAPZB, CDKN2D, CRIP2, EIF6, GABARAPL2, KLF6, POLE4, SEMA4B, TPI1

Column: 41467_2024_53666_MOESM4_ESM.xlsx-Figure_2g-Unnamed_260
Genes (11): ARL5A, BBLN, CHMP4B, LRRFIP1, PPIA, PSMB8, RPL11, RPL36A, RSL1D1, TLR10, U2AF1L4

Column: 41467_2024_53666_MOESM4_ESM.xlsx-Figure_2g-Unnamed_261
Genes (11): ATP5F1D, C1orf56, CRIP2, LAMTOR5, LYPLA1, POLE4, POU2AF1, RNF126, RPL36A, SEMA4B, UBE2N

Column: 41467_2024_53666_MOESM4_ESM.xlsx-Figure_2g-Unnamed_262
Genes (10): ANXA4, ARL6IP5, ATP5F1E, ATP5MC2, CDC42SE1, CRACR2B, CYRIB, EIF3J, MICOS13, PPP1CA

Column: 41467_2024_53666_MOESM4_ESM.xlsx-Figure_2g-Unnamed_263
Genes (9): CORO1B, CRIP2, EIF6, GNG7, ITM2C, PLAC8, SYK, TLR10, TOR3A

Column: 41467_2024_53666_MOESM4_ESM.xlsx-Figure_2g-Unnamed_264
Genes (10): BTN3A2, CCDC85B, CD48, FNBP1, GNG7, NCOA7, RGS19, RHBDF2, SH3BGRL3, TMEM154

Column: 41467_2024_53666_MOESM4_ESM.xlsx-Figure_2g-Unnamed_265
Genes (10): ALOX5, CNPY3, DYNLRB1, LY86, MIS18BP1, PPP1CA, RGS19, RSL1D1, SH3BGRL3, SINHCAF

Column: 41467_2024_53666_MOESM4_ESM.xlsx-Figure_2g-Unnamed_266
Genes (10): ARHGAP30, ATP5F1D, COX6B1, LY86, MICOS13, MTDH, NDUFAF8, PIP4K2A, PPP1CA, RSL24D1

Column: 41467_2024_53666_MOESM4_ESM.xlsx-Figure_2g-Unnamed_267
Genes (10): CXXC5, CYRIB, DYNLRB1, PSMB1, RALGPS2, RGS19, RHBDF2, SINHCAF, SP140, SYK

Column: 41467_2024_53666_MOESM4_ESM.xlsx-Figure_2g-Unnamed_268
Genes (10): CYRIB, EIF3L, HSH2D, MYO1F, SET, SYK, TBC1D9, TMEM154, UBE2G1, UPF3A

Column: 41467_2024_53666_MOESM4_ESM.xlsx-Figure_2g-Unnamed_269
Genes (10): ARL5A, BTN3A2, CDC42, CDC42SE1, EMB, HSP90B1, PPP1CA, RBM3, TUFM, UQCRC2

Column: 41467_2024_53666_MOESM4_ESM.xlsx-Figure_2g-Unnamed_270
Genes (10): ATP5F1E, BCAS4, COX14, FNBP1, GABARAPL2, HMGN3, PIP4K2A, RHBDF2, TOR3A, ZBTB32

Column: 41467_2024_53666_MOESM4_ESM.xlsx-Figure_2g-Unnamed_271
Genes (9): ARL6IP5, BBLN, EIF3J, GABARAPL2, HMGN3, NDUFAF8, RGS19, SP110, TRIR

Column: 41467_2024_53666_MOESM4_ESM.xlsx-Figure_2g-Unnamed_272
Genes (9): ATP5PB, BCAS4, COX7A2L, ITM2C, KLK1, LY96, MCM5, SELENOM, UPF3A

Column: 41467_2024_53666_MOESM4_ESM.xlsx-Figure_2g-Unnamed_273
Genes (8): ANXA4, GLRX, H2AZ1, MYO1F, RBM3, RNF126, S1PR4, TOR3A

Column: 41467_2024_53666_MOESM4_ESM.xlsx-Figure_2g-Unnamed_274
Genes (9): BCAS4, BIN1, EIF6, NCF4, PPDPF, PTPN18, RBM3, TFEB, ZFP36

Column: 41467_2024_53666_MOESM4_ESM.xlsx-Figure_2g-Unnamed_275
Genes (8): AMFR, ATP5MG, BCL2A1, COX6B1, H2AZ1, NCF4, OSTF1, UPF3A

Column: 41467_2024_53666_MOESM4_ESM.xlsx-Figure_2g-Unnamed_276
Genes (8): CORO1B, COX8A, CYRIB, HCST, RALGPS2, TUBA4A, UBE2N, ZDHHC21

Column: 41467_2024_53666_MOESM4_ESM.xlsx-Figure_2g-Unnamed_277
Genes (9): CDKN2D, DUT, GNG7, LAMTOR5, RAC2, RHBDF2, RSL1D1, SP140, SYK

Column: 41467_2024_53666_MOESM4_ESM.xlsx-Figure_2g-Unnamed_278
Genes (9): DYNLRB1, FCRL2, GNAI2, HSP90B1, KCNN4, LAMTOR2, MCM5, S1PR4, UPF3A

Column: 41467_2024_53666_MOESM4_ESM.xlsx-Figure_2g-Unnamed_279
Genes (8): ATP5F1D, ATP5PB, PRDX2, SH3BGRL3, SRRM2, TFEB, TLR10, TMEM154

Column: 41467_2024_53666_MOESM4_ESM.xlsx-Figure_2g-Unnamed_280
Genes (9): BCAS4, CORO1B, CYRIB, FNBP1, LRRFIP1, LYPLA1, NDUFAF8, P2RX5, SAT1

Column: 41467_2024_53666_MOESM4_ESM.xlsx-Figure_2g-Unnamed_281
Genes (9): ATP5MK, CCT8, CD164, HSP90B1, KCNN4, MCUB, NDUFA2, RBM3, TPI1

Column: 41467_2024_53666_MOESM4_ESM.xlsx-Figure_2g-Unnamed_282
Genes (9): ALOX5, ATP5MC2, BCL2A1, CCT8, FCRL2, FNBP1, KLK1, OSTF1, RALGPS2

Column: 41467_2024_53666_MOESM4_ESM.xlsx-Figure_2g-Unnamed_283
Genes (8): ANXA4, AP2S1, ARL5A, ATP5IF1, ATP5PB, NDUFAF8, NDUFB4, TFEB

Column: 41467_2024_53666_MOESM4_ESM.xlsx-Figure_2g-Unnamed_284
Genes (9): COPE, CORO1B, NCF4, POLE4, RAB11A, S1PR4, SEMA4B, TOR3A, U2AF1L4

Column: 41467_2024_53666_MOESM4_ESM.xlsx-Figure_2g-Unnamed_285
Genes (9): ARL5A, ENO1, ITGB7, LYPLA1, SEMA4B, SERP1, SRRM2, SYK, UPF3A

Column: 41467_2024_53666_MOESM4_ESM.xlsx-Figure_2g-Unnamed_286
Genes (9): ATP5MC3, ATP5MG, CDC42, CNN2, COX6B1, COX8A, HPCAL1, MYO1F, NDUFA13

Column: 41467_2024_53666_MOESM4_ESM.xlsx-Figure_2g-Unnamed_287
Genes (9): COX8A, JTB, LAMTOR5, MCUB, NCF4, RAB11A, RPL11, RSRP1, SRRM2

Column: 41467_2024_53666_MOESM4_ESM.xlsx-Figure_2g-Unnamed_288
Genes (8): COPE, HPCAL1, LYPLA1, MCUB, OAZ1, SINHCAF, SRSF9, TFEB

Column: 41467_2024_53666_MOESM4_ESM.xlsx-Figure_2g-Unnamed_289
Genes (8): AMFR, EIF2S2, HSPE1, LYPLA1, OAZ1, UBE2G1, UQCRC2, ZDHHC21

Column: 41467_2024_53666_MOESM4_ESM.xlsx-Figure_2g-Unnamed_290
Genes (8): BTN3A2, C1orf56, CNPY3, DYNLRB1, LAMTOR5, PPDPF, SRSF9, TRIR

Column: 41467_2024_53666_MOESM4_ESM.xlsx-Figure_2g-Unnamed_291
Genes (8): ALKBH7, BBLN, BCL2A1, COX7A2L, DUT, EIF6, HADHA, SET

Column: 41467_2024_53666_MOESM4_ESM.xlsx-Figure_2g-Unnamed_292
Genes (8): AP2S1, BTN3A2, EIF3J, ENO1, GNAI2, KCNN4, SH3BGRL3, U2AF1L4

Column: 41467_2024_53666_MOESM4_ESM.xlsx-Figure_2g-Unnamed_293
Genes (8): CNPY3, COX6B1, DDIT4, EIF3F, ICAM3, SH3BGRL3, SINHCAF, TUBA4A

Column: 41467_2024_53666_MOESM4_ESM.xlsx-Figure_2g-Unnamed_294
Genes (8): ATP5MC3, ATP5MK, COX6C, GLRX, LRRFIP1, RSL1D1, S1PR4, SAT1

Column: 41467_2024_53666_MOESM4_ESM.xlsx-Figure_2g-Unnamed_295
Genes (8): BCL2A1, BTN3A2, DUT, ENO1, GABARAPL2, RHBDF2, RHOF, TFEB

Column: 41467_2024_53666_MOESM4_ESM.xlsx-Figure_2g-Unnamed_296
Genes (8): ATP5F1D, ATP6V0E1, BTN3A2, CORO1B, COX14, CRIP2, KCNN4, POLE4

Column: 41467_2024_53666_MOESM4_ESM.xlsx-Figure_2g-Unnamed_297
Genes (8): ALKBH7, ATP5F1D, CCT8, CDKN2D, EIF2S2, NDUFB4, PPDPF, SAT1

Column: 41467_2024_53666_MOESM4_ESM.xlsx-Figure_2g-Unnamed_298
Genes (8): ANXA4, ATP5IF1, EIF5, FNBP1, GNAI2, ID3, NDUFA2, TUFM

Column: 41467_2024_53666_MOESM4_ESM.xlsx-Figure_2g-Unnamed_299
Genes (8): BIN1, DRAM2, HADHA, HMGA1, KCNN4, MCUB, RNF126, SEMA4B

Column: 41467_2024_53666_MOESM4_ESM.xlsx-Figure_2g-Unnamed_300
Genes (7): ANXA5, ATP5IF1, BCL2A1, COPS9, KCNN4, PRELID1, ROMO1

Column: 41467_2024_53666_MOESM4_ESM.xlsx-Figure_2g-Unnamed_301
Genes (7): COX7B, JTB, PAK2, PTPN18, RNF126, RSL24D1, SET

Column: 41467_2024_53666_MOESM4_ESM.xlsx-Figure_2g-Unnamed_302
Genes (8): ANXA4, ANXA5, COPS9, HPCAL1, ID3, KLF6, LY86, PPP1CA

Column: 41467_2024_53666_MOESM4_ESM.xlsx-Figure_2g-Unnamed_303
Genes (8): ATP5F1D, BCL2A1, CORO1B, ITGB7, MYO1F, RBM3, TBC1D9, U2AF1L4

Column: 41467_2024_53666_MOESM4_ESM.xlsx-Figure_2g-Unnamed_304
Genes (7): BCAS4, C1orf56, GLRX, HNRNPC, PSAP, TFDP1, TUBA4A

Column: 41467_2024_53666_MOESM4_ESM.xlsx-Figure_2g-Unnamed_305
Genes (7): COCH, EIF2S2, HPCAL1, KLF6, LMO4, NDUFA13, TBC1D9

Column: 41467_2024_53666_MOESM4_ESM.xlsx-Figure_2g-Unnamed_306
Genes (8): COBLL1, COX7B, ENO1, GLRX, ITGB7, POLR2L, RSL24D1, UQCRC2

Column: 41467_2024_53666_MOESM4_ESM.xlsx-Figure_2g-Unnamed_307
Genes (8): ARHGAP30, ATP5MG, BBLN, COCH, COX14, MKRN1, NDUFA2, POLE4

Column: 41467_2024_53666_MOESM4_ESM.xlsx-Figure_2g-Unnamed_308
Genes (8): ARHGAP30, CORO1B, EML4, MYO1F, PLAC8, PTPN18, RHOF, U2AF1L4

Column: 41467_2024_53666_MOESM4_ESM.xlsx-Figure_2g-Unnamed_309
Genes (7): ALKBH7, CCNG1, CDKN2D, ENO1, MRPS34, PAK2, SELENOM

Column: 41467_2024_53666_MOESM4_ESM.xlsx-Figure_2g-Unnamed_310
Genes (6): CD86, COCH, ID3, KLK1, PLEKHJ1, PRELID1

Column: 41467_2024_53666_MOESM4_ESM.xlsx-Figure_2g-Unnamed_311
Genes (6): ANXA5, CRIP2, LPXN, PNKD, PTGES3, RSL24D1

Column: 41467_2024_53666_MOESM4_ESM.xlsx-Figure_2g-Unnamed_312
Genes (6): LY96, RAB11A, RBM3, RPL17, SINHCAF, TMA7

Column: 41467_2024_53666_MOESM4_ESM.xlsx-Figure_2g-Unnamed_313
Genes (6): DDT, EIF5, ITGB7, LY96, NDUFB4, RSL24D1

Column: 41467_2024_53666_MOESM4_ESM.xlsx-Figure_2g-Unnamed_314
Genes (7): ACTR3, CNN2, DRAM2, H2AZ1, MRPS34, PPP1CA, RPL17

Column: 41467_2024_53666_MOESM4_ESM.xlsx-Figure_2g-Unnamed_315
Genes (7): ACTR3, DUT, DYNLRB1, FLNA, GADD45GIP1, ID3, SET

Column: 41467_2024_53666_MOESM4_ESM.xlsx-Figure_2g-Unnamed_316
Genes (7): CD86, GNAI2, HNRNPC, LAMTOR5, PBXIP1, PPP1CB, S1PR4

Column: 41467_2024_53666_MOESM4_ESM.xlsx-Figure_2g-Unnamed_317
Genes (6): AURKAIP1, CRACR2B, FLNA, MCUB, NDUFA2, TBC1D9

Column: 41467_2024_53666_MOESM4_ESM.xlsx-Figure_2g-Unnamed_318
Genes (6): FLNA, HPCAL1, HSP90B1, PAK2, PRDX2, ROMO1

Column: 41467_2024_53666_MOESM4_ESM.xlsx-Figure_2g-Unnamed_319
Genes (6): PLAC8, PPDPF, RAB11A, TFEB, TRIR, ZDHHC21

Column: 41467_2024_53666_MOESM4_ESM.xlsx-Figure_2g-Unnamed_320
Genes (6): CDKN2D, KLK1, MCM5, PSMB1, U2AF1L4, VDAC2

Column: 41467_2024_53666_MOESM4_ESM.xlsx-Figure_2g-Unnamed_321
Genes (6): CD164, EIF2S2, ID3, RSL1D1, SSR2, TMA7

Column: 41467_2024_53666_MOESM4_ESM.xlsx-Figure_2g-Unnamed_322
Genes (6): DDIT4, KLK1, PLAAT4, RBX1, RPL11, SELENOW

Column: 41467_2024_53666_MOESM4_ESM.xlsx-Figure_2g-Unnamed_323
Genes (6): KLF6, KLK1, LTB, MKRN1, NCOR1, OAZ1

Column: 41467_2024_53666_MOESM4_ESM.xlsx-Figure_2g-Unnamed_324
Genes (6): CD164, HMGA1, PLEKHJ1, PPP1CA, RNF126, ZDHHC21

Column: 41467_2024_53666_MOESM4_ESM.xlsx-Figure_2g-Unnamed_325
Genes (5): DDT, DRAM2, PRELID1, SH3BGRL3, U2AF1L4

Column: 41467_2024_53666_MOESM4_ESM.xlsx-Figure_2g-Unnamed_326
Genes (5): CCT8, EIF2S2, GSN, PLEKHJ1, YPEL3

Column: 41467_2024_53666_MOESM4_ESM.xlsx-Figure_2g-Unnamed_327
Genes (5): EIF3M, FNBP1, GSN, OSTF1, RPS16

Column: 41467_2024_53666_MOESM4_ESM.xlsx-Figure_2g-Unnamed_328
Genes (5): CD164, CNN2, GNAI2, PRDX2, SP110

Column: 41467_2024_53666_MOESM4_ESM.xlsx-Figure_2g-Unnamed_329
Genes (5): FGD2, FMNL1, MCM5, RPL11, SERP1

Column: 41467_2024_53666_MOESM4_ESM.xlsx-Figure_2g-Unnamed_331
Genes (5): ANXA5, ATP5MG, DRAM2, IFT57, LAMTOR5

Column: 41467_2024_53666_MOESM4_ESM.xlsx-Figure_2g-Unnamed_332
Genes (5): DUT, FLNA, NCOA7, YPEL5, ZDHHC21

Column: 41467_2024_53666_MOESM4_ESM.xlsx-Figure_2g-Unnamed_333
Genes (5): HMGA1, ITGB7, LPXN, MCUB, SAT1

Column: 41467_2024_53666_MOESM4_ESM.xlsx-Figure_2g-Unnamed_334
Genes (5): ATP5MG, COX7B, EIF6, FMNL1, SELENOM

Column: 41467_2024_53666_MOESM4_ESM.xlsx-Figure_2g-Unnamed_335
Genes (5): MCM5, NCOA7, NDUFB4, SELENOM, UQCRC2

Column: 41467_2024_53666_MOESM4_ESM.xlsx-Figure_2g-Unnamed_336
Genes (5): COX7A2L, FMNL1, KCNN4, NDUFA13, PNKD

Column: 41467_2024_53666_MOESM4_ESM.xlsx-Figure_2g-Unnamed_337
Genes (5): BIN1, KCNN4, LYPLA1, SERP1, U2AF1L4

Column: 41467_2024_53666_MOESM4_ESM.xlsx-Figure_2g-Unnamed_338
Genes (5): GSN, HSPE1, LPXN, NDUFB4, TMA7

Column: 41467_2024_53666_MOESM4_ESM.xlsx-Figure_2g-Unnamed_340
Genes (5): CCT8, COX7B, LAMTOR2, RPL11, TRIM38

Column: 41467_2024_53666_MOESM4_ESM.xlsx-Figure_2g-Unnamed_341
Genes (5): ALKBH7, ANXA11, DDT, RASGRP2, TLR10

Column: 41467_2024_53666_MOESM4_ESM.xlsx-Figure_2g-Unnamed_342
Genes (5): COCH, LY86, NCOR1, RBX1, ROMO1

Column: 41467_2024_53666_MOESM4_ESM.xlsx-Figure_2g-Unnamed_343
Genes (5): GSN, IFI27L2, NCOA7, NUDT4, TFEB

Column: 41467_2024_53666_MOESM4_ESM.xlsx-Figure_2g-Unnamed_344
Genes (5): COPS9, H2AZ1, NCOA7, RPL17, SRSF9

Column: 41467_2024_53666_MOESM4_ESM.xlsx-Figure_2g-Unnamed_345
Genes (5): ATP5MK, MKRN1, RGS10, YPEL3, ZDHHC21

Column: 41467_2024_53666_MOESM4_ESM.xlsx-Figure_2g-Unnamed_346
Genes (5): CCDC85B, HNRNPC, RBX1, TALDO1, ZBTB7A

Column: 41467_2024_53666_MOESM4_ESM.xlsx-Figure_2g-Unnamed_347
Genes (5): ICAM3, PLEKHJ1, PRELID1, PSMB1, TRIM38

Column: 41467_2024_53666_MOESM4_ESM.xlsx-Figure_2g-Unnamed_348
Genes (5): LAMTOR2, LY96, MYO1F, RAB11A, TUFM

Column: 41467_2024_53666_MOESM4_ESM.xlsx-Supplementary_Figure_15-Unnamed_3
Genes (20): ANGPT1, ANGPT2, CCK, CCL4, COL4A1, COL4A2, CSF1, CXCL12, ESAM, FAM3C, GRN, IGF1, IGF2, JAM2, LAMC1, LSR, SEMA3C, VEGFA, VEGFB, VWF

Column: 41467_2024_53666_MOESM4_ESM.xlsx-Supplementary_Figure_15-Unnamed_4
Genes (15): ACKR3, CCKBR, CLEC2D, EGFR, ESAM, FLT1, IGF1R, JAM3, NRG1, NRP2, SLC7A1, SORT1, TEK, TNFRSF1A, TNFRSF1B
